Gene lists read by software from the paper's tables and supplementary files (Rummagene). Names were converted to human gene symbols, whatever the organism studied; row order is not kept.

Genes (10): FOXA1 SORCS3 PNN GAPDH PEF1 CSDE1 HSPA8 FBXO44 RPL30 PRDX1
Column: pgen.1002112.s011.doc-1-Gene
Caption: All of the primers used for the ChIP-qPCR and RT-qPCR assays were listed in **Table S3**  Details of PCR primers used for the ChIP-qPCR and RT-qPCR assays.(DOC)  Click here for additional data file

Genes (1013): H4C15 HNRNPL CXCL9 CIART ZFP91 SH2D4A RNF11 MOSPD2 FOSL2 TNR ZNF260 NBR1 PLD1 THBS3 CREB3 BAZ2A CLN3 ATP5MG PNN SPANXB1 NRDE2 MRPL2 SLC25A19 PIKFYVE FBXW11 ST8SIA4 RAB2B ENPP4 TENT5C DIP2C CLTC MT2A DRC5 DUT SAXO2 KDM3B SGPL1 CAPRIN1 CDK17 PSME3 NBPF10 BABAM1 CAB39L TMEM128 ZFC3H1 TSFM NOL11 KYAT3 NFKBIA TSGA10 ALG10B CYSTM1 CNOT9 PARK7 KRR1 PTGS2 SNX33 CCDC146 ACO2 AAMP HNRNPK HMGCS2 KDM4B STK11IP FAM227B USP38 OR4F6 GJA5 RETSAT MITF TEX10 UBQLN1 FAF2 ZBTB12 POLR3B CHAC2 CCDC47 ATF7 IL20 CRYZL1 EHMT2 FTSJ3 H3C2 PPP1R10 SCAND3 CCDC90B TIMM21 SRP54 BLVRA H2BC21 RHEB WNT2B NXF2B SPSB4 NEDD4L TOB1 UBE2D3 LCA5 ATP5PO QPCT FTO CRISP3 WDR5B ATP5MC1 FTSJ1 SLC26A5 ERGIC2 DDX42 CEP162 TOMM70 C2CD2L SYNE4 ZCWPW1 STS GCKR KIAA0232 FARP2 KMT2C RBBP5 CEP350 BASP1 WTAP DZIP3 WWP1 USP32 TIMM8B COQ5 KRTAP23-1 PFKFB1 SP1 HNRNPA2B1 PLOD3 RECQL5 RNF43 PRDX1 KRAS IFT74 SMG5 FDXR PSMD3 TMED1 AGPAT1 BLOC1S6 RCN2 HCN3 ORMDL2 SEPSECS SDHD NUCKS1 EXOSC7 COX6C BRD2 BLNK TIGD2 ANG DDIAS RASSF3 PPP1R11 RBM34 RTRAF PA2G4 MAD2L1BP ENSA MEIOB TBC1D19 VPS45 BZW1 MRPL49 REG4 C14orf119 RNF5 CSDE1 IVNS1ABP GSTA5 UBL3 IWS1 RPL28 UBE2Q1 ARHGAP24 PEF1 SLC50A1 PLEKHG2 HTN3 ATAD2 LIG1 TSEN15 EIF3E SNAPC5 ZNF300 UBE2W FYTTD1 SALL4 TMEM69 ZMYND8 LIN7A LIN52 ARHGEF6 ABITRAM LEO1 VWA3B OR52B4 POLR1A IDE INTS4 CDK5 CCDC149 POLQ POLR1G DDX5 H2AC15 THAP9 ELP5 FAM110B PTGES3 CPNE1 NUP205 PRPF4 CCDC59 NCOA3 KDM3A ADPGK DEFB115 SPHK2 SQLE NOTCH2 ADD3 INPP4A NDUFB6 BCAS1 ARF3 WDR46 DDX49 ZNF384 ZNF322 KDM5C ZNRD2 BABAM2 KBTBD6 PWP1 HMGCR TXNDC12 SERINC3 MYT1 SMG7 DENR STK4 ANKRD42 ATP6V1A OS9 H2BC5 DHX57 ING4 CISD1 NUP153 MMP16 USP21 DIDO1 SLX4IP CATSPERD BRCA1 DXO AGBL5 CDC25B ANKRA2 BRINP3 TARP BRIP1 WDR73 SPC25 UBA1 TOGARAM1 PRCC OAS3 MIA2 SAMTOR AIFM1 C1D STC2 BMP7 BTG2 PES1 FAF1 EDN1 LIMK2 BAGE STXBP4 ATG3 PEX11B HSP90B1 MBIP MAST2 NUFIP2 ODR4 RAB3C CCNH TBK1 CHD6 KCMF1 CALCOCO1 AP5M1 ADSS2 CCNG2 LARP7 NTAQ1 ZNF576 C12orf57 NKIRAS1 UFM1 HSPA8 MAGI3 SPMIP5 ENOX2 UTP3 TFAM NEDD9 PHF14 SNRPA PHF5A COX7A2 TANK APEX1 MADD DTWD1 CDC50A UBE4A RANBP3L EAF2 ASAH1 FAM13A TMEM208 MTMR4 NOS1AP ACSS3 TMTC2 KLK13 RGPD6 GKAP1 RPL7L1 HOXC12 MCC SMC3 SLX1A ARHGAP5 ORC1 MED20 SPECC1 SERF1A CD7 CAMKMT NR4A3 ABCA4 TMOD4 RNF6 CALD1 BANF1 PCNX1 WBP11 PPWD1 RAB30 EEF2KMT PIP5K1A MPZL2 PDCD11 THAP2 DNAAF11 DCAF16 STARD13 AREL1 TIMELESS ZBTB22 TRERF1 H2AC20 PPP1R12A PPFIBP1 MAPKAPK5 MZF1 KIF20B CHD4 VAMP3 GPN1 KLHL5 HMGN4 LCP1 CMSS1 RPL9 MBOAT7 SUN3 ZNF706 COA4 NOL8 ZDHHC23 MAN2A2 SF1 ADAR EMC7 STK40 IFT80 CDC42SE1 PTDSS1 KCNV1 CPOX DNAJC19 WFDC2 TCAF2 IFT20 RACGAP1 PDHA1 ARHGAP11B GDPD1 IL36R AATF NUF2 TMTC3 ARHGAP32 MAGEH1 GSK3B PRMT5 USP50 TRIM37 EWSR1 RAB10 EEPD1 OR4C3 ATG13 ARHGAP11A ZNF284 C18orf54 TSACC PEX16 HIPK1 AP2M1 MTARC1 PTGER4 NXNL2 RAB11A DNAJB11 CSAD EXOC6 PDE4DIP ZFAND3 MTRFR SUDS3 WDR7 CENPO DSE DDX23 SPRED2 CALM2 RPS16 MCEE POLR3F ZNF613 MGME1 ESR1 TARBP2 SUGT1 EEF2 NDUFV1 S100PBP LACC1 ESF1 CMC2 TMEM59 ALOXE3 SKIC2 TYW3 FAM216B CXCR5 RRS1 SENP1 ZSCAN31 H2BC11 COG5 SSBP2 SIX1 MEIS1 OXR1 TUBA1A BCL11B POLR3GL C2CD3 PHF12 KIAA1143 PGGT1B ISCA2 PDCD10 STK17B SCARB2 CSTF1 ACAD9 INO80B TARS1 DKK1 GINS1 SOCS4 CLPTM1 TRIAP1 CDC123 SYMPK RTL9 CSNK1G3 GDAP2 WSB2 SPRR2D FAM43A CLINT1 GATB IK DHX38 RAPGEF6 BCL2L12 NUDT16 ZNF687 ZNF566 RBM15 OTUD6B C12orf60 SERPINI1 NUP155 H2AC25 OR6C65 ZC3H7A YPEL5 ZNF763 DAZAP2 PIGM UBXN4 NEK1 CHIA MB21D2 ISY1 NFKBIZ NFYC PDIK1L TMEM80 MTMR11 KBTBD8 UBE2N MLH1 BHLHE41 H1-4 SKA2 NABP1 PMEL SP3 LIMS3 FAM47A SNRPD2 OR8B12 UFD1 H2AC19 ZNF830 PNRC2 BAG6 EAF1 PSG5 SIAE G2E3 ARMC1 PTMA RRM2 SLC25A3 TRIM62 RO60 CFAP68 HPS5 HDAC6 SPANXC UAP1 HCCS AIDA UBR2 ZNF79 AKAP13 GOLIM4 VEZT MYC SMPD4 DDIT4 TNIK RALBP1 EHBP1 TBC1D31 ADGRV1 LPIN3 PPHLN1 SFR1 ZNF250 NDUFS1 RNF128 UQCRQ HMBOX1 USP5 DAPK3 TMEM63A GSPT1 GAR1 DEFB103A SART3 LCA5L ANKRD13A GOLGB1 NUMA1 BOD1 KCNJ1 UQCRB POLR2A PSMB5 ZBTB4 PHC1 RPS27A TMEM67 TNFRSF19 CHM POGK SHC1 H2AB1 IFT172 FAM217B TMEM205 FIZ1 KBTBD3 ZFYVE1 KAZALD1 CFAP65 DRD3 SLC27A2 ANAPC13 TRPM7 METTL1 CITED2 OR4F21 EIF3B ZNF449 PI4KB CACNA1C PLCXD2 ZCCHC9 CNOT2 CORO1C HSCB HACL1 DPAGT1 MTFR1 FKBP14 SPNS1 MKLN1 AP1S2 PAPOLG SRSF11 PPM1B RAB13 SLC26A7 GET3 GOLGA5 DHRS4 QPCTL PFAS DHFR2 GPHRB ZFP30 SEC24B INTS12 XG TUBGCP5 PTCH1 GOSR1 MRPL13 NLRP11 PAN2 UBE2M PDE4D CLXN KNTC1 CLDN4 FANCD2 CCDC51 ANKRD12 SNRPD3 PKN2 SCFD2 BLZF1 RAPGEF3 BRD8 SLC35A4 CDC7 TOP3A PLEKHG3 MARK2 FASTKD1 EFCAB3 ZNF112 NUDT5 NFE2L1 ALS2 BSDC1 TMPO EPM2AIP1 TMEM125 TMEM230 MRPL50 TRAPPC2 SNAPC1 SMARCAL1 GPALPP1 ARID4A SOCS5 LTA4H LRCH1 FOXA1 FRG1 TSPAN31 EMSY ACTR1A TUT1 SIRAL1 ARSK CHD3 HSPH1 GAN RABGAP1L SLC3A2 HNRNPC AADAC LEKR1 MAB21L3 SLC7A4 SLC25A46 RFT1 KCNT2 MRPL33 FBXO38 WDR75 ZC3H10 XRCC5 NEURL2 PPAT GLRX FGFR1OP2 FKBP3 RNF121 PEX5 DPH2 TRIM24 ZFP36L1 VPS52 LSG1 RSRC2 KLHL20 MICA METTL4 SIN3A TAF15 DUS4L CALM3 RPS8 FANCM OSTF1 H2AC21 ATRIP RIOK2 TUBGCP6 POLR1H EIF2S1 GMPR2 SLC25A32 IGFN1 DYRK2 KDM2B ZC3H13 MBNL1 PQBP1 LYRM7 NAP1L1 HBP1 TNFAIP1 ATG101 ZHX3 TMEM65 ODAD4 RABIF UGT1A9 CEP72 DOCK4 BMAL2 XRRA1 POLR1C MRPL24 METTL13 ZNF267 SHMT2 SRSF1 KLHL28 ZNF646 CPB2 WASF3 COX11 ZNF432 RMND5A CACYBP APLP2 TNRC6B COX7A2L RSL24D1 PGM2L1 RHOBTB3 VEZF1 PSMC5 LAPTM4A CHD8 SRPRA H1-3 FRY DNAAF19 INVS SORL1 THYN1 RNF139 PPME1 GLYATL2 AKT1S1 LDAH LMCD1 SACM1L CFDP1 CCDC191 VIPAS39 IDH3B RAD50 XCL2 CLDND1 SF3B6 CIC LONP1 PSMA1 CPS1 MOB4 SLC45A2 DNAAF10 BCAS3 SKP2 EXOSC5 RAD51AP1 XPNPEP3 MAT2A TRIM39 PRR3 HNRNPA1 GREB1 SHQ1 TTC14 AURKA ESRP1 FIBP NPHP3 UEVLD STK36 CA5B SETD1A COPS7A GABPB1 RNF2 TTI1 ITPRID2 OLFML3 SYVN1 INTS9 HMGN2 AFP GFPT1 DORIP1 SPAG9 FOXN3 PXMP2 OPA1 ELOC PIK3R3 TRIM41 NFS1 UGT2B15 ESRP2 PSMA2 KCTD10 SF3B5 CCNK PPRC1 TTC21B NAPG JAKMIP2 WDR4 PIGF HSPA1B ARHGAP31 STAMBPL1 LSR YIPF5 USP9X PPP4R3B GABPA PSMA3 PERP N4BP2L2 ALDH3B2 POLD4 HIBCH CROT PEX13 RRM2B DGUOK SLC13A4 NHLRC3 C2orf76 ZDHHC5 GRK3 FAM53B CKS1B FAM161A TMEM121 EPB41L1 AASDHPPT TRMT5 YY1AP1 ELF5 FILIP1 TAX1BP1 OARD1 DEDD FLG2 WBP4 RPL27A MPZL3 AHR CFAP418 ERCC4 KNL1 CCDC85B SPICE1 UXT TAFA2 ACADS SLC37A2 H2AC11 TRMT10A ANXA2R VPS4B ODAM VPS13B RNFT2 AHI1 EDEM3 GNS EIF2A RPIA TADA3 RPS17 ZDHHC12 VMP1 PARP8 NTNG1 TMEM14B GPR108 USP15 DPH3 MUCL3 CYB5D1 EPHB3 FREM2 SETD2 EEF1A1 FAM86B1 OR4F3 FBXO33 HIGD2A SERTAD4 LINS1 PLA2G4A PCDHGA5 HGD AZIN1 AP4B1 TSLIG1 EIF2B5 ENPP5 ENY2 HMMR LYSMD4 NRAS MRPL46 DDIT3 ZC3H3 FBXO36 GTF2F2 GLIPR1 PRKAG1 DMXL2 MAGEA2 DOK5 RBM25 CEP152 MYADM ZSCAN2 TMPRSS3 YES1 POLG2 TP53RK WDR20 PPM1D AK2 EIF4A2 SCYL3 DCAF11 TGIF1 ALDH6A1
Column: pgen.1002112.s009.xls-PADI4_peak_list-neargene
Caption: of PADI4 genomic binding were identified using a threshold P-value of less than 0.016 (**Table S1**)  PADI4 binding regions identified by ChIP-chip analysis (P-value<0.016). See separate Excel file.(XLS)  Click here for additional data file

Paper: PMC3107201
